Paper: PMC10624284
Gene lists read by software from the paper's tables and supplementary files (Rummagene). Names were converted to human gene symbols, whatever the organism studied; row order is not kept.

Column: pone.0282763.s007.docx-0-Gene
Caption: (DOCX)  Click here for additional data file
Genes (754): CXCL11 LOXL2 CD14 HIF1A HSP90AA1 SIRT1 SP1 FGD2 CYP1A2 SMAD6 TPR CALM1 IFI35 AQP8 PLCG2 HLA-DRA OSBPL5 STAT5B KDM5D APP ISG15 HLA-DPA1 HMOX1 CCR1 PTPRC GLP1R MEF2A TLR4 PIK3R4 PCCB MMP16 NCF1 AIM2 IL1R1 CCN2 SH2D1A VEGFA RPS27A FAP NR1H2 OAS1 CHUK PTPN6 PANX1 GZMA HLA-DQA1 CFHR5 NCOR2 APLP2 PSMB1 CD244 TLR2 EPAS1 XBP1 THBS2 DUSP7 CXCR1 RORA PDE3B MKI67 PTPN12 EPHX2 IL33 SP3 THBS3 KLRD1 PLCG1 BST2 E2F4 FADD TXN HLA-E WAS ATP6V1E1 C8B PNPLA3 APOB ALDH3A2 CD180 C9 PTCH1 KRAS RBX1 C5 NF1 LPL PHLPP1 IFI6 PDE2A IRF3 PRDX1 ERN1 SIGLEC5 TCL1A IL12RB2 TBC1D4 CETP FGB MS4A1 CD163 XIAP ADCY7 DDIT3 VCAM1 KLRB1 PRKAA1 FRS2 UQCRB PRDX6 TBX21 IL6ST GLI2 ACACB LIPG MMP14 BCL2 FASN TLR6 LIPA MBTPS2 ANAPC10 PARP1 CSNK1G3 MAP1LC3A PTGER4 SKP2 JAG1 COL1A1 RAC1 NOTCH3 HIKESHI NCR1 IL10RA CFHR1 APOC3 SEC24C GSK3B ANAPC1 KDR PIK3CA LAMTOR2 EP400 COL3A1 MAML2 ADIPOR1 GNG2 PNOC PPARD FNIP2 TRAT1 KIF3A LRP2 IKBKB LAMA3 ITGB1 STAT3 CSNK2B ITGA4 TM6SF2 CHI3L1 MAF UQCRFS1 PECAM1 GPX3 TRIB3 PLG ARG1 CTSW CYP2C19 RETN FZD2 ABCA1 SERPINH1 SKI HSBP1 TNFRSF17 PLIN4 FABP4 ADAM9 IL1RAP SAA1 ELN CD86 NUMB GZMB FGG RELN FLNB C6 FST ATOX1 ACTR1A PRKCA CD44 SMAD3 AMOTL2 SPP1 SEM1 MEFV NDUFB6 ATP6V1G2 CIITA ISG20 NPC1 MMP3 XAF1 CUL1 WWC1 LGMN CDK4 VAV1 INPP5D STK4 FGA LYN NLRP3 TLR8 IL21R MMP10 CRP MMP8 NFAM1 RAB7B PC MMP11 SDC3 PYGM TRADD NID2 TCF7L1 F8 IL18R1 DDR2 MS4A2 CPB2 VAMP8 FABP5 RAC3 ATP7A HMGCS2 IRF1 DYNLL1 C8A ITGA5 APCS ADH1B ROCK2 F5 SEH1L HDAC4 IRF4 PRKDC HDC CYP2C9 LOXL1 DERL1 SPOP SMAD4 BLK APOA1 PELI1 COL5A1 IL2RB JAK2 ALDOB STAT1 CFH CARD9 IL6 AXL HTRA2 C3 MECP2 ALDH9A1 LAMTOR4 DUSP8 ACACA CXCL8 MS4A4A SRC YWHAB PLPP4 RPS6KB2 ACSM3 GNLY FBP1 CD8A CREBBP C1S ITGA9 SLC25A13 COX6A1 IHH SIL1 P4HB JAK1 MOB1B PTPN11 YWHAE DOCK1 ALAD C3AR1 UBA52 LPCAT1 MAP3K1 CCR7 PPARG NDUFB5 IQGAP1 IL4 CASP3 HSPG2 DOCK2 CEACAM3 CREB3 TLN1 CYP2C8 MAML1 HLA-B NR1H3 PRKACB PPARA CD6 CYBB CCL19 KAT6A GATA3 TGFBR1 HIF3A GAS1 MAPK8 SPIB VEGFB CBL CD36 CCL2 LRP1 P2RY13 MFAP3 ATF4 HKDC1 TXN2 CFHR4 PCK1 MMP1 CAPN5 ITPR2 FGL2 CDH2 SMAD2 AKT1 NOS3 ADAM17 SCD CSNK1E CPT1A ZFYVE16 COL14A1 CDON S100A4 CXCL12 COL1A2 NID1 TBL1XR1 GNPTAB CD3G CTBP2 ARHGEF6 GREM1 AMOTL1 NCF4 LGALS3 MAPK9 GAB1 SSR4 ACVRL1 HSD17B4 KLKB1 IL11 HSD11B1 COL16A1 RAC2 RASGRP4 ATF7IP CSNK1D EOMES TJP1 LDLRAP1 PSMB7 IL20RB MYL2 CFTR UQCRH APOH GOT2 HLA-A TRAF6 LAG3 SPOPL BRAF PLCB3 NDUFC1 TXNDC5 ERC1 ITGA1 BRPF3 COL5A3 CAT KNG1 ADA2 MYLK SEC61B PIK3R5 LATS2 CXCL10 PKHD1 NDUFB8 GZMH PRAP1 NCK2 ANGPTL4 PRKAG2 NOS1 CRK PRKAG1 PROS1 PIK3CB GLI3 CCS NCOA2 GPX2 TGFB1 MTMR4 APOA4 LILRB2 NRP2 PARP4 UBE4B TTN TRRAP LRP6 ABCB11 IRAK3 ACOX2 MAPK1 COX7C CEBPA IL27 FPR1 FCAR KLRK1 NCSTN SMURF1 SLC25A10 ICAM1 CRKL CYP7A1 CREB1 LEP DLL1 THBS1 CXCL2 IFNG TNFSF14 NEDD8 EGR1 TLR1 CASP4 ADH4 PRKAB2 SKP1 TGFB1I1 RPS6KA2 ITGB3 BMP10 CDKN1A CKAP4 TGFBR2 PRLR LAMC1 HLA-G FLT4 RAP1B MASP1 HLA-F CCL13 MMP12 PELI2 SLC37A4 CCNA2 FURIN FLT1 CSF3R FZD5 PSMD13 ITCH COX6B1 IFI27 PPM1A MAML3 UBE2D2 MMRN1 PTK2B KDM3B SORBS1 TJP2 COL4A1 LPA HSP90AB1 MMP13 NKG7 ADH1C JMJD4 ADPGK SMARCC2 LOX ACAA2 PTGS2 NLRC4 ICOS CYCS KIR2DL3 FGF21 CASP7 DAXX CXCR4 OCLN CYP2E1 TCF7L2 POSTN HCK OASL NOTCH1 COL6A3 SREBF1 ILK CDH5 FCER1A KANSL1 NCAM1 CYP27A1 NPHP4 CASP6 CPA3 IRS1 ERP29 RNF152 SOD1 RAPGEF2 SLC2A2 FGF19 CUL3 HVCN1 TRAF2 PDGFB ELOVL6 GCNT1 TNF AP1S1 TIMP1 MAP2K1 LIPC SERPINE1 TNN PGM1 MMP7 INSR PLTP RHO PRKACA FOXP3 CD19 AP1G1 RELA RIPK3 HCFC1 MAPK10 SSR2 DAPK1 MYD88 PSENEN CFLAR FLI1 NOTCH4 IRF8 CASP12 MTOR PIK3C3 MMP9 LATS1 CXCR6 ATP6V1F LTB CYP2J2 ERO1A ADIPOQ HAVCR1 VIM IGF1 TEK RAPGEF1 CTSB LOXL4 UBE2N LPAR5 MARCO BANF1 CTNNB1 RGS7 P3H3 BIRC3 JUN COL7A1 BAX KMT2D FGF2 PIDD1 IGF1R PTK2 COX4I2 PHYKPL IL2RA PPARGC1A EGFR CPN1 EP300 GPC4 NOTCH2 YWHAG CTSL SOS1 CCL4 NDUFS5 CHMP4B GPR65 BPI FAS CYP8B1 APC CTNND1 APOC2 PSEN2 CD68 ALDH7A1 FN1 KLF5 CD84 ATG2B DLL4 NCEH1 DIAPH1 CXCR3 SUGT1 PDHA1 ARRB1 IL13 CD209 NRIP3 ATG101 HADHA CR1 CCR2 TIMP2 COL6A5 PTAFR CYP1A1 NDUFS3 PRF1 S100A12 CDKN2C MUC5B YWHAQ ADH6 TNFSF10 RNF111 AP2S1 CD34 CYFIP1 AKR1B10 PREX1 ARHGAP35 IL17A ARHGEF2 EHMT1 SERPING1 EEF2K F11R GBP5 MMP2 MET LTA PTPN1 GBP4 SUFU BCAP31 NCKAP1L CD8B IL10 BCL2L1 DERL2 IL1B CD3E RELB ACSL4 PLCB2 COL10A1 PSMC3 IFNGR1 COX7B CD3D APOA2 SERPINF1 STAT5A NFKB1 MLXIPL GNB4 SCIN CSF1R SYK NR1H4 GRB10 CSNK2A1 DEPDC5 CFI C4BPA CXCL16 PSMB8 NDUFA1 CSNK1A1 KDM2A OGT CTSD FCRL2 HLA-DQA2 LEPR SNAI2 PPP2CA CASP8 PTPA ANAPC7 MAPK11 HADH GLI1 PDGFRB SELENOS COL4A2 CD4 CCR4 HCAR2 JAG2 MMUT FCER1G LRRC32 ACTA2

Column: pone.0282763.s006.xls-Supp_Table_4_FCH_nanostring-Probe_Name
Caption: 4 in lesional HS tissue compared with baseline (Week 0) (Fig 5a and 5b, **S4 Table**)  Differentially expressed genes in Nanostring gene expression panel.(XLS)  Click here for additional data file
Genes (201): SLC37A4 RBX1 CAPN5 HLA-F SLC25A13 LTB SERPINE1 TBC1D4 CD209 CRP DDR2 ACVRL1 FLI1 HSPG2 FGF21 LPL MYL2 RAC1 SPIB LAMA3 PNPLA3 CPT1A GPX2 CCR1 SSR2 CPN1 COL10A1 CYP1A1 FGL2 IRAK3 XBP1 BCL2 SEM1 IRF8 NR1H3 SEH1L HLA-A COL5A1 SNAI2 IHH MMP8 IL12RB2 ACAA2 MECP2 CEBPA NOTCH3 CRK CCR2 APOA4 PARP4 CXCL10 ALDOB CD244 FRS2 TNFSF14 COX6A1 IGF1 NFAM1 MMP13 HSP90AA1 PLIN4 CCR7 VIM IRS1 EP300 PCK1 CASP3 ADPGK CYBB STAT1 CFTR FCRL2 TNF GPR65 GNG2 CCR4 ADH6 CXCR6 PKHD1 PRKDC COX7C MOB1B GCNT1 HLA-B GZMH FLNB NR1H2 APOC2 PGM1 IL21R KDM5D GNLY PELI1 SEC61B TLR8 COL3A1 SCD FST PSMB1 C8B TNN EOMES PSMD13 TLR1 HLA-DQA1 MEFV NLRC4 SSR4 PIK3R5 OASL F8 MAPK9 NR1H4 TXN PPARA LATS2 ADCY7 IL33 CTSW BIRC3 COL6A5 CYP8B1 CD34 ATP7A MAPK10 GATA3 COL16A1 C1S CD180 ACOX2 ARHGEF2 CXCR1 GZMB PRDX6 FCER1G LRP6 CSF1R HDC GNPTAB XAF1 ALDH7A1 MLXIPL IFNG CD8A PANX1 MBTPS2 IL10RA TCF7L1 ATP6V1G2 P2RY13 KIR2DL3 CYP2C9 PDGFB CD4 SOS1 TCL1A GBP4 PPARGC1A MMP16 HADH VCAM1 ICOS NOL7 CDK4 SMAD3 IL2RB ISG20 CCL13 CTSB IFI27 IL13 RNF152 FPR1 CYP7A1 PARP1 LEP APCS CD3D BST2 NOTCH4 MET APOB CNOT10 KDR PRKAG1 NDUFB6 LILRB2 ITGB1 CXCL2 NDUFB5 CHUK UQCRB PTAFR GRB10 CEACAM3 UBA52 CD86 TIMP1 IL20RB BRAF FCAR
